Paper: PMC8557582
Source: Rummagene, which extracts columns of genes from supplementary tables. Genes are given as human symbols even where the study used another organism, and not in the table's order.

Column: 12935_2021_2289_MOESM1_ESM.xlsx-S5-Table_S5_The_results_of_univariate_regression_analysis
Caption: To elucidate the comprehensive landscape of TIME, the CIBERSORT algorithm was employed (Additional file **1**)  Additional file 1: Table S1: The Results of CIBERSORT algorithm. Table S2: The genes and corresponding modules after WGCNA. Table S3: The results of GO analysis of naïve B cells-related genes. Table S4: The results of KEGG analysis of naïve B cells-related genes. Table S5: The results of univariate regression analysis. Table S6: The results of multivariate regression analysis. Table S7: The results of correlation of risk score with immune infiltrating cell
Genes (18): FAM53B VAMP1 CETP RAPGEF6 BCL11A ABCB4 PRCD CRB2 INTU GH1 PTPN6 FXYD7 ADPRM GRK6 LSM10 ZBTB32 SPINK2 LINGO3

Column: 12935_2021_2289_MOESM1_ESM.xlsx-S6-Table_S6_The_results_of_multivariate_regression_analysis
Genes (5): GH1 ABCB4 INTU FAM53B SPINK2
